Paper: PMC10867445 (part 2 of 4)
Source: Rummagene, which extracts columns of genes from supplementary tables. Genes are given as human symbols even where the study used another organism, and not in the table's order.

Column: mmc2.xlsx-Table_S5-Table_S5_The_1542_RBPs_list
Genes (1529): SUPT4H1, RBM48, CNOT1, RBFOX3, DIMT1, YBX2, SRSF6, SRBD1, AUH, EIF4H, DHX58, ZNF768, RPS15, DHX35, RNASE6, APOBEC3F, TRMT10A, TDRD10, NOLC1, EIF3C, UBA1, ZC3H10, ZC3H12B, RNASE13, RBM44, PINX1, UBAP2, TIPARP, EED, NARS2, HNRNPA3, PIN4, TSEN54, CDK9, UBA52, ELAC1, USP39, RBM7, PSMA1, SRSF8, PRP4K, CHERP, RPS5, OAS2, DYNC1H1, CD2BP2, SNIP1, GEMIN7, XPO5, MIF4GD, SF3A3, XPO6, EIF2S3, RBMY1J, PES1, TNRC6C, MAZ, PAPOLA, RPS28, UNKL, DDX46, FXR2, RBM4, DDX28, PAN3, RPP30, R3HDM2, PRR3, METTL5, SLTM, TRUB1, CDK5RAP1, DYNLL1, KPNB1, METTL25B, CDC5L, SIDT2, LARP4, CWF19L2, MECP2, SNU13, PURG, INTS2, NOC4L, DHX8, FTSJ1, NSUN3, RPS14, LRPPRC, FBL, AARS2, SNRNP25, AKAP8L, HNRNPL, RBM28, LARS2, EIF3I, AFF3, EIF2AK4, YTHDC1, RBM11, ZFC3H1, MRPS21, EIF2B5, TRMT5, EIF3A, MRPL53, WARS1, TARS2, RNPC3, SRSF11, YTHDC2, ADAD2, LSM10, VARS2, RPL32, CPSF7, TRMT61A, RBM45, SUPT6H, POLR1G, RNF113A, RNASE1, MRPL45, ZCCHC14, LIN28B, RPP25, PURB, SMAD9, NUTF2, PNPT1, EEF1D, MRPL18, TRMT1, CWC22, FARS2, CACTIN, SRSF3, PCBP4, MRPS6, EZH2, ZMAT5, PABPC1L, MRPL28, EIF4A3, EIF3J, NSUN5, NOC3L, RBMS3, EIF3B, RRP36, MPHOSPH6, GAR1, RBMXL1, GSPT2, SRSF1, TENT5A, RPL38, SF3B2, RPS17, MRPL51, TCOF1, FDXACB1, AKAP17A, TDRD1, RNASE3, NOCT, NUP153, NUCLEOLIN, SNRPB, MRTO4, YTHDF3, THUMPD2, REXO1, ZC3H4, RPL14, MEX3B, SNRPC, HNRNPUL1, CNOT4, SECISBP2L, IPO9, PUM1, RBM43, CRYZ, ZNF239, ANKRD17, RPL26L1, IPO11, PRORP, LSM14A, MRPL1, LSM6, APOBEC1, RBPMS2, KHDRBS3, SIDT1, MRPS7, SNRPE, RPS15A, ESS2, A1CF, ANGEL1, RBM38, ANG, RPL36A, IREB2, POLR2H, SNRPN, CCAR2, EIF1B, CMSS1, CTU2, FBLL1, TST, DDX5, HNRNPM, DHX29, RBMY1E, EIF4A1, CPEB3, RTL3, MRPL55, RPS26, LARP6, CLK2, EIF1, LSM11, RRP7A, UNK, LSM2, TLR7, RPP38, RSL24D1, ZC3H12C, PRPF31, RBM6, XPO7, MAK16, TDRD15, SF3B4, NUDT21, RPF2, EIF2AK1, G3BP2, SRSF2, RPP25L, CPSF4L, ZNF106, DHX57, FXR1, NSA2, RBM47, POP4, NXF2B, TFB2M, ZCRB1, ACO1, ERI3, MAEL, ZCCHC3, MPHOSPH10, GUF1, DDX20, WDR4, DHX32, THUMPD3, MRPL52, ASH1L, TYW3, LSM1, APOBEC2, PDCD7, RPL27A, EIF1AY, DHX34, RBM34, RBM8A, CLK4, CARS1, PIH1D1, LSM4, PTRH2, LARP1B, MTRF1L, ADARB2, RRBP1, MTERF4, SLBP, PTCD1, DZIP1, RPS3, ZRANB2, TGS1, TEP1, DDX6, PCF11, HARS2, RUVBL1, GFM1, POLR2F, PSMA6, SMAD3, MTRFR, MRPS18C, ILF3, NOP58, FTSJ3, R3HCC1L, RNASE4, NUP42, SHQ1, PRPF39, NOP56, ZMAT2, MRPS31, SMAD4, CRNKL1, SRA1, EXOSC4, SETD7, RPL19, PEG10, RUVBL2, DDX54, DZIP1L, LRRFIP1, DDX25, NFX1, ZC3H6, G3BP1, TRMT11, PUS3, TENT4B, RANBP2, MTHFSD, RNASE2, NOM1, DNAJC21, MRPL13, MRPL15, EEF1B2, EXO1, ALYREF, EIF5, RBMXL2, EIF3H, RIOK2, SMG1, RPS3A, CCDC86, PRKDC, EIF4E2, NAT10, FASTKD1, RRP8, MBNL2, TYW2, EDC4, CPEB1, RPS16, RBM15, HNRNPD, PTCD3, DZIP3, POLR2A, SPEN, TSLIG3B, RPL29, NCBP2L, MKRN2, MTIF2, NSUN6, EPRS1, AAR2, NXT2, PAIP2B, INTS12, SAMHD1, SMAD7, MRPL23, C1D, PPWD1, GNL3L, PUM3, RPL41, ABT1, PARN, RNASE9, MKRN3, TSR3, RPS12, FAU, TLR8, AIMP1, INTS5, IFIT1B, MRM1, POLR2B, RBM17, SMG6, RBM23, POLR2J3, TRIM71, RPS19, IPO4, CCNT2, DDX51, ZNF473, EXOSC9, SAMD4B, CNBP, TRMT10B, RPS4Y1, CNOT11, EDC3, DRG2, TTF2, PIWIL4, GPKOW, NIP7, MRPL46, DHX9, CPSF2, ZC3H7B, PPRC1, PTGES3, ESRP1, EIF2A, TRDMT1, TDRD9, TDRD5, MOV10L1, DALRD3, EXOSC1, AEN, MRPS10, RBM15B, KARS1, FRG1, FIP1L1, C2orf15, PUS10, EIF4E1B, RC3H1, FBXO17, DICER1, TARBP1, RPL30, RPSA, RPS21, SRFBP1, EEF1A1, SUPV3L1, SFSWAP, DDX47, WDR83, THG1L, SMG5, PUF60, GTPBP4, DHX15, UPF3B, MTG1, PRPF19, CWF19L1, EIF2B2, HNRNPH1, RDM1, RBM39, DIS3L2, HBS1L, DARS1, SUZ12, TARS3, TRIM56, EXOSC3, RBMXL3, DDX24, TDRKH, EIF2B3, AGO3, SRSF4, DAP3, XAB2, WDR46, CAVIN1, YTHDF1, EIF4E, SETD1B, RPP40, SNRPG, RAVER2, DDX19A, EIF3G, EXOSC5, RIDA, DDX31, DHX30, CPEB2, NXF2, TYW1, ADAT1, RNGTT, DNTTIP2, NOL10, FAM120C, PRPF4, EIF2B4, RPL7, SEPSECS, APEX1, DAZ2, PABPC3, DHX38, POLRMT, STAU2, ZC3H15, CPEB4, FUBP3, RNASE11, SMN2, BICC1, PURA, THUMPD1, RNASET2, TARDBP, U2AF2, MRPS9, ZC3H12D, ABCE1, DNMT1, THOC6, UTP20, EIF2AK3, PPIH, ZFR2, CNOT7, GTF2F1, XPOT, BAZ2B, DNAAF6, RPL37A, DCPS, CALR3, PABPN1, PPARGC1B, RBPMS, SLIRP, RPL23A, UTP14C, GSPT1, ZC3H12A, NPM1, SON, RBFOX2, SCAF11, EIF2S1, NIFK, PLD6, CLASRP, L1TD1, ZFP36L1, FASTK, NSUN2, MRRF, NARS1, MRPL42, PWP2, TSN, EIF3L, MRPL11, RBM24, DAZ3, ZNF638, IGF2BP3, MRPL37, RSRC1, RPL31, SNW1, PSIP1, RNASEH2A, GNL3, SNRPF, AKAP8, DDX55, SMG8, TEFM, PRPF38A, RPL3, DXO, SNRPD2, DDX17, RRP1, PHAX, PCBP3, NKRF, SNRPD3, EIF1AX, EARS2, QKI, INTS6L, PNRC2, MSL3, ENDOV, TRMT13, SNRPA1, RPS27A, ELAC2, MRPL10, URB2, RPS24, SCAF8, RPF1, RBM46, RPS8, RSL1D1, CMTR1, PIWIL2, DUS4L, MVP, TSFM, TLR3, UBAP2L, LARS1, HARS1, RTCB, SMAD5, U2SURP, MRPS2, RPS23, SAP18, DDX19B, MSI2, CNP, SPOUT1, LCMT2, C1QBP, RBMY1D, RPL13, MRM3, RPS13, MATR3, EIF3K, METTL1, MOV10, MRPL17, HNRNPA2B1, PTGES3L-AARSD1, NOP10, NCBP2, TEX13A, TUT7, HNRNPH3, ZCCHC17, FTO, LUC7L2, POLR1E, RPLP1, U2AF1L4, ZC3H7A, DHX37, PARP4, CLP1, EIF4ENIF1, RARS1, RBMS1, AGO1, REXO2, INTS9, RPS4X, RPS19BP1, EIF3CL, DAZL, ZC3H18, TIA1, RNPS1, SCAF4, PNO1, MRPL43, GEMIN8, SRP19, RPL12, MCTS1, PELO, SFPQ, DDX21, RTF1, RPS9, NOL7, UTP23, RAE1, USP10, APOBEC4, CNOT8, CNOT9, EXOSC8, ENOX2, DEK, SLU7, CELF2, ILF2, TRUB2, CAPRIN2, ERI2, CALR, ADAD1, SUPT5H, RRP12, ISY1, UTP15, IMP4, BOLL, EIF5AL1, MRPL22, THOC3, RTCA, IFIH1, RPL9, IGF2BP2, RBMS2, DHX16, TRMT2B, RPL28, TRMT61B, MRPL44, RPL18A, RPS29, YARS2, TXNL4B, NXF1, ZCCHC8, PABPC1, CLK1, TYW5, SRPK2, RRP9, MRPL14, TRMT1L, OASL, ATXN1L, UTP6, IPO7, TSEN15, LSM5, SMG7, INTS10, MRPS33, HNRNPAB, PRPF6, RPL21, ZNF579, PABPC4L, U2AF1, NOP16, RPP21, HNRNPDL, XRN1, SYNCRIP, CNOT6, NOL12, TNPO2, AZGP1, PARP12, HENMT1, RPS7, SRP54, DENR, UHMK1, RBMX2, MRPL2, TNRC6A, C11orf68, RPL26, TUT1, CELF3, PRKRA, AGO4, EIF6, KRR1, AGFG1, SNRNP27, RPL39, LONP1, FYTTD1, CAPRIN1, NUFIP2, PPP1R10, SSB, SMAD2, SRRM3, DHX33, ZC3H14, SBDS, TIAL1, ANKHD1, EMG1, ZC3HC1, RIGI, RBM19, NUFIP1, NELFE, SRPRA, NSUN4, TRMT44, MRPS27, USB1, PTBP3, MEX3D, MTREX, PTRHD1, SRSF7, HEXIM2, POLR2D, ATXN1, TARS1, EXOSC7, PRPF40B, UTP14A, PCBP2, MYEF2, PUS7L, BMS1, PAIP1, FASTKD2, LARP1, PPP1R8, PSPC1, LENG9, DDX39B, GEMIN6, ZC3H11A, DNAAF2, EFTUD2, KHDRBS2, EWSR1, LUC7L3, TDRD12, RNH1, AGO2, RBM5, CCAR1, API5, EIF1AD, EIF5B, HABP4, MEX3C, PDCD4, PIH1D2, RPLP2, EIF4B, SMAD1, SRRM2, EIF3E, KGD4, QTRT2, WBP4, IFIT5, MRPS17, UPF2, MTIF3, ETF1, PRPF3, PABPC4, PNLDC1, RPL18, TNPO1, LIN28A, SSU72, EIF5A2, CMTR2, STRBP, ZFR, DAZ1, POLR2J, INTS11, WDR43, SRSF9, NR0B1, AIMP2, PAN2, NANOS2, MRPL48, GFM2, ENOX1, PLRG1, EIF4E3, SRP9, HNRNPA1L2, POLDIP3, SECISBP2, RAN, ABCF1, CELF4, SF3B3, MRPS14, RBM22, CNOT10, KHDC1, NOVA1, TAF9, AARSD1, LSM3, NYNRIN, TUT4, ZNF598, MTRF1, RNASEH2B, PARK7, DHX36, SERBP1, HNRNPA0, DCAF13, INTS7, FASTKD5, CARS2, RPL36AL, PA2G4, XRN2, MRPL34, PARS2, ELAVL1, NSUN7, RNASEH2C, ASCC1, NSRP1, RPS25, SNRPB2, TFAM, CCNT1, MRPL4, RPUSD1, RPL10L, NOL9, MSI1, RBM27, GLE1, NPM3, ENDOU, RBM25, ATXN2, RP9, PPIL3, NCBP3, RPL35, CELF6, HELZ2, CPSF4, CNOT3, MRPL50, SNRNP70, SF3B5, TNRC6B, DCP1B, APTX, EEF1G, HDLBP, GTPBP3, DGCR8, DIS3, BZW1, BRIX1, MRPS16, GPATCH4, CWC25, NOVA2, EIF2B1, SMAD6, CLK3, OAS3, HINT3, FMR1, FASTKD3, HNRNPLL, NANOS3, POLR2L, METTL2B, DDX60L, SYMPK, DND1, DQX1, NOL6, MRPL19, DUS2, RNASEL, TRIM25, IPO5, EEF2K, EIF2AK2, GTPBP1, ZCCHC24, UPF3A, RPL24, APOBEC3G, KHDC1L, KHNYN, SPATS2, CASC3, RC3H2, INTS6, SRSF10, FUBP1, YTHDF2, SMNDC1, DDX3Y, PABPC1L2A, NOC2L, RPL35A, TRMT2A, HNRNPU, NHP2, RPL17, URB1, CPSF1, UTP11, ZCCHC13, MRPL54, EXOG, SRP72, PAPOLG, CSDC2, MRPS23, RNASEH1, SF3A2, AARS1, PABPC5, RPL23, MRPL57, RBM10, SF3B1, ACIN1, MRPS34, ZCCHC7, ZCCHC9, RNMT, PTCD2, RALY, INTS8, RPS27, PATL1, SF1, RPL22L1, TSR2, EIF3D, INTS4, RBM42, NUDT16L1, RNF113B, RPL10A, BZW2, IFIT2, NPM2, REXO4, TSR1, LSM7, SKIC8, FUS, TRPT1, ISG20L2, POLR2E, HTATSF1, STRAP, NOP2, TRNAU1AP, MBNL3, TFB1M, AFF2, RALYL, SUB1, RCL1, ALKBH1, RBM18, ZNF385A, PYM1, RBFOX1, WRAP53, PATL2, ZC3H8, SART1, HNRNPH2, PUSL1, RBMY1B, MRPL9, MRPS28, ZNF346, GTF3A, EEFSEC, SARNP, RBM4B, RPL22, DNMT3B, SRRT, REPIN1, MRPL20, LARP7, DHX40, CWC15, POP5, RPL10, PNN, JAKMIP1, ESF1, TDRD3, SNUPN, NUDT16, ENDOG, MRPL58, ELAVL2, RPL5, ZC3H13, ZC3HAV1L, TRMT10C, TRIT1, AFF1, TUFM, POLR2G, WDR36, PABPC1L2B, SAFB, DDX52, NOP53, AQR, ARL6IP4, INTS3, UTP3, SNRNP35, LUC7L, PPAN, DDX18, EIF4G3, QRSL1, EEF2, RBMY1F, TSEN34, EEF1E1, DDX4, RIOK3, TFIP11, R3HDM1, ZFP36L2, TAF15, NONO, RPS6, GPATCH1, MRPS15, METTL14, CPSF6, RPL37, SF3B6, SNRNP48, CSTF2, TENT2, ZGPAT, MRPS26, TENT4A, PDCD11, YRDC, TRIM21, TRMT6, URM1, RNF17, UPF1, MRPL35, NMD3, POLR2K, DCP2, LRRC47, RPS20, PRIM1, SRP14, RPS11, DDX43, WARS2, RIOK1, TSNAX, SNRPD1, ZFP36, MRPL21, TRMU, HNRNPK, RNASE12, RANBP6, DUSP11, RBBP6, UTP18, CELF5, MRPS5, EIF4A2, THRAP3, POP7, DNAJC17, MRPL49, MRPL41, RBM3, MARS2, DDX10, LUZP4, SAFB2, CIRBP, SF3A1, PRPF8, TPR, PHF5A, MRPS18A, DBR1, CNOT6L, RBMY1A1, RBM41, TBL3, YBX3, BOP1, PTBP2, VARS1, TSLIG3C, MAGOH, EIF2S2, PTRH1, CTU1, RPL4, ADAR, GPATCH8, RPL7A, TCERG1, MRPL27, NAA38, ZRSR2, THOC7, DUS1L, MTPAP, CTIF, EIF4G1, POLR2J2, TDRD7, NOP14, ZC3H3, PARP1, MEX3A, GCFC2, GRSF1, GNL2, DROSHA, RPUSD2, RPL7L1, DAZ4, CEBPZ, APOBEC3H, THOC2, RPL34, RPL39L, PIWIL1, XPO1, LSM12, METTL3, ELAVL3, RRS1, SRP68, SCAF1, DDX56, SARS2, LARP4B, RPS10, MRPL47, XRCC6, TXNL4A, OAS1, GEMIN2, SMN1, RNASE10, ATXN2L, DDX23, CSTF2T, ESRP2, PPIL4, SRRM1, CELF1, POP1, PAIP2, RRP15, RAMAC, NOA1, LRRFIP2, NXT1, SLC4A1AP, DDX53, RBM12B, ZMAT3, ADARB1, EEF1A2, SRSF12, IMP3, PRDX1, PHRF1, IARS2, PPIE, MTFMT, RPS27L, SND1, CWC27, YARS1, WDR5, MRPS11, ZNF622, RPL11, ALKBH8, DRG1, CNOT2, FCF1, ALKBH5, RPS18, MRPL38, HNRNPR, PRPF38B, LSM14B, NGDN, SMG9, TRA2B, BUD13, THOC5, SUGP2, GATC, RAVER1, XPO4, CANX, PRPF18, TARBP2, TSLIG3A, BRCA1, SRSF5, NOL3, SPATS2L, SART3, PQBP1, RPL3L, DDX3X, RPL27, BAZ2A, DDX49, RPS4Y2, MRPL16, RBM12, TOP3B, PDE12, PCBP1, TRNT1, FARSA, DDX27, MRPS24, SKIC2, FAM120B, RPLP0, KAT8, N4BP1, SNRNP200, HEATR1, EBNA1BP2, MRPS18B, SNRNP40, RNASE8, MRM2, IFIT3, IPO13, MRPS12, PAPOLB, ANGEL2, FAM120A, METTL2A, EIF2S3B, ERAL1, MRPL36, MRPS35, ELAVL4, ZNHIT6, DDX42, PIWIL3, POLR2I, PABPN1L, GEMIN4, MRPL12, CSTF3, DUS3L, SURF6, PUS7, EIF3M, DDX41, ADAT2, KHSRP, ERI1, DARS2, ERN1, MEPCE, MARF1, HNRNPCL1, CHTOP, AFF4, MRPL40, TSEN2, DDX1, EIF4G2, CARHSP1, TOE1, IPO8, TRMT112, SETX, MAGOHB, TERT, FARSB, NOB1, SWT1, CCDC59, DKC1, RBM33, EEF1AKMT2, YBX1, RARS2, DDX59, HNRNPA1, GTPBP10, RPP14, RBM26, RPUSD4, CPSF3, BCLAF1, ZCCHC2, SYF2, MRPL30, GRWD1, SUGP1, BYSL, NAF1, DAZAP1, MKRN1, R3HCC1, STAU1, IGF2BP1, HNRNPC, FASTKD4, RBMX, PRPF40A, THOC1, MRPL24, BARD1, NOL11, LAS1L, GEMIN5, EXOSC10, RBM20, TOP1, HNRNPUL2, WDR12, HELZ, CSTF1, RBM14, QTRT1, MBNL1, TRA2A, BCDIN3D, ZNFX1, RPL8, SRRM4, MRPS22, RPL6, CSDE1, RPL36, NOP9, DCP1A, GTPBP2, PPARGC1A, MRPS30, INTS1, ISG20, PUM2, MRPL33, IARS1, SAMD4A, RANBP17, RNASEK, EIF5A, CDC40, MRPL32, TDRD6, RNASE7, NANOS1, NCBP1, DDX60, IGHMBP2, HEXIM1, NXF3, IFIT1, RO60, UBTF, RPS2, ZC3HAV1, ERN2, DDX50, SNRPA, PSTK, EXOSC2, PTBP1, KIN, ADAT3, NOL8, PUS1, SETD1A, RPL15, STN1, EXOSC6, WDR3, LSG1, RPL13A, GAPDH, DIS3L, ZNF326, RPUSD3, MRPS25, EIF2D, BCLAF3, TNPO3, MRPL39, SREK1, KHDRBS1, RRP1B, GNL1, AKAP1, MTO1, GATB, MRPL3, ARHGEF28, DDX39A, HNRNPF

Column: mmc2.xlsx-Table_S5-Unnamed_2
Genes (1474): CSTF2T, NXF1, GFM2, RPS4X, RPL3, EIF3K, RPS3, FARS2, FASTKD5, RBMX, KHSRP, TNPO1, RPL36, NCBP2L, APOBEC1, MRPL36, RAN, AAR2, GEMIN8, CNP, DGCR8, XAB2, MEX3A, SUB1, ABCE1, MBNL3, NPM1, PUF60, BZW2, WDR4, ZC3H3, ELAVL1, BCLAF3, MRPL58, ABT1, PIWIL4, RPL22, ZCRB1, LSM8, MRPL19, GRWD1, PTBP1, CRNKL1, TPR, ZC3H12D, ESF1, SAMD4B, PCBP2, RBM11, SARNP, SF1, CARS2, SLIRP, RPS29, PTRH2, EIF2S3, CPEB1, DDX21, SMAD9, HELZ2, FAU, SF3B4, SLBP, CPSF3, KARS1, MRPS22, SRSF5, ADAD2, GTPBP2, ETF1, TDRD12, RNASE12, RPL30, TDRD10, ATXN2, SRSF9, FARSB, NHP2, EXOSC2, ZCCHC2, POLR1E, ILF3, PIH1D1, RPS27, LARP1, RBMY1E, PABPN1, DDX28, UTP14C, TFB1M, APEX1, MRPL14, DAZ2, PARP12, PTCD1, TARBP2, QTRT1, RAMAC, TRA2B, CCDC86, UBA1, POLR2H, ZC3H7A, TARS3, UNKL, PSPC1, WDR46, STAU2, GTPBP1, DNMT3B, HNRNPH2, PTBP2, GAR1, FASTKD2, RRP1, DNAJC21, SF3A1, DDX3X, SMAD6, C11orf68, ZGPAT, RNASEH2A, TSN, GEMIN4, EBNA1BP2, NGDN, PLD6, PCBP1, RPP38, PAPOLA, NIP7, NPM2, NOL10, TXNL4A, R3HCC1, MRPS10, GTPBP4, CARHSP1, GTF2F1, CLP1, MRPL51, POLR2I, OAS2, SLC4A1AP, MRPS18C, MARF1, RBM43, NOC4L, FUS, DDX18, GARS1, SMG7, SF3B6, NAF1, CPSF4L, TRMU, DICER1, ZNFX1, PRORP, PAPOLG, RBM39, MRPL52, TSEN34, INTS11, RPL6, PABPC3, SNRPB2, UBA52, ENOX2, LRRFIP2, AKAP1, HDLBP, RPS27A, TFIP11, FMC1-LUC7L2, SEPSECS, RARS1, ZC3H12C, EIF2B5, SNRNP48, INTS6, SREK1, NOP16, MAGOH, DZIP3, PIWIL1, ZC3H18, RNASE11, CNOT11, AK6, OAS3, SUPT5H, XPO1, YTHDF2, EEF2, INTS8, ERAL1, CNOT3, YARS1, TUT4, RPS15, ZMAT5, EIF3B, RPS25, MRPS30, RPP14, POLR2A, G3BP2, LCMT2, SPATS2L, NYNRIN, TENT4A, ALKBH8, MRPS26, HBS1L, AKAP17A, TLR8, NIFK, NOL11, GEMIN6, CSTF1, APOBEC2, SUPT4H1, PARK7, RRP15, GLE1, TLR3, NXF2B, FUBP1, SF3B5, MIF4GD, SMG5, DZIP1L, APOBEC3G, PPARGC1B, SMG1, WDR83, CTU2, BMS1, REPIN1, PNRC2, ZC3HC1, PPRC1, WDR43, HNRNPUL1, MRPS12, TRNT1, PRPF39, MRPL35, XPO6, LSM3, RNASEH2B, RC3H2, DDX24, MTO1, EIF3M, HNRNPAB, ERI3, MRPL37, MRRF, WARS1, POP1, SNRNP27, MSI1, PES1, METTL2A, GTPBP3, RBM18, HEXIM2, NOB1, TRMT11, IMP3, FASTKD4, INTS4, KAT8, EIF4B, RIOK3, TENT4B, THOC3, RBM42, RNASE7, ZFP36L1, NAT10, HINT3, HNRNPA0, DUS1L, DDX51, PSIP1, ACIN1, SNRPD1, DYNC1H1, RPSA, KGD4, NUTF2, CELF2, LSM6, ELAVL4, SIDT1, THUMPD1, ANKHD1, MRPL50, SART1, MRPL21, DUSP11, RBM46, UNK, TRIT1, CIRBP, ZNF106, MRPS25, PABPC5, SRRM1, PTGES3, URB2, XPO4, PEG10, DDX56, SFSWAP, AGO2, ATXN1, PABPC1L, SRSF2, RARS2, BUD13, CWF19L2, CPSF6, AFF1, RNASE9, FXR1, G3BP1, METTL3, MRPS2, THRAP3, NSUN3, GAPDH, RRP1B, NXT1, RBM24, ADAR, EIF3I, LSM12, DKC1, DDX54, PRPF6, NARS2, MYEF2, NOCT, DDX55, TRMT2B, TXNL4B, VARS2, BOLL, ZNF473, PABPC4, CSTF3, EIF5A, MRPL49, SMAD2, DENR, SRRM4, RBMY1A1, TNRC6C, EXOSC1, ADARB2, SNRPA, TRDMT1, RC3H1, RNASE1, DDX50, PDE12, RPS24, ZFP36L2, UPF1, HNRNPDL, EWSR1, NR0B1, EEF2K, MRPL57, KRR1, SARS2, POLR2L, RALY, EIF4A1, XRN1, MRPS35, DQX1, URB1, CRYZ, PIWIL2, ZC3H10, PRPF40B, TEFM, MTRF1L, EIF4G2, DZIP1, PRPF8, TCOF1, SRP68, SCAF4, DEK, DDX43, EXOSC10, RPS27L, TDRD15, NOVA2, LARP4, TFB2M, ARHGEF28, INTS1, SART3, L1TD1, INTS7, FAM120C, RBMXL3, FASTKD1, APOBEC4, FBLL1, MRPL32, EIF5A2, GEMIN2, PNN, RPLP0, SCAF1, WDR3, CCAR2, TENT5A, EIF4G3, NKRF, PSTK, GPATCH1, PCBP4, ADARB1, BRIX1, SECISBP2, LSM10, TSR3, A1CF, GSPT1, IPO7, TSEN54, ZC3H4, ATXN2L, SNRNP25, CNOT1, LSM5, EDC3, EIF1B, ZNF326, DIS3, SON, UBAP2L, ANGEL1, RBM4B, AQR, MKRN3, RPS6, FAM120A, RP9, TBL3, EIF3G, PURB, SCAF11, ANKRD17, RPS4Y1, INTS2, SRSF1, RNASE13, TRNAU1AP, PRPF38B, ZC3HAV1, MRM3, INTS9, THOC1, CLK3, MRPS34, CNOT8, MRPL42, SPATS2, UTP11, TSR2, CASC3, HNRNPA2B1, SUGP1, SUPT6H, RNASEK, DDX20, IGF2BP3, GPATCH4, RIDA, EEFSEC, RPL34, SAFB2, CSDE1, DIS3L, ZFC3H1, SMN1, RPL35, ESS2, THG1L, DALRD3, TYW5, RPLP1, EFTUD2, MRPL20, TDRD1, RPL18A, ZNF598, RUVBL1, RBM6, TSFM, SIDT2, SECISBP2L, MRPL41, LSM14B, EIF1, RPL39L, RPLP2, CLK2, CPEB2, BZW1, DDX25, RBM23, ZC3H12A, RPL32, RPL9, DBR1, SUZ12, CPSF1, DDX19A, EFL1, RPUSD4, DUS4L, EIF3J, CELF4, RBFOX1, ZC3H7B, ENOX1, MOV10, ZNF239, HNRNPA1L2, DDX59, RNF113B, AKAP8L, MRPL48, TRIM25, RBM3, U2SURP, ELAC2, YBX3, MSL3, UBTF, SERBP1, RBMY1F, DDX4, DHX9, RBM12, EXOSC8, PUM1, IPO5, EIF5AL1, UTP23, DHX15, MEX3C, RBPMS2, RPS10, POP4, RPUSD2, PABPC4L, RBMXL2, KHDRBS1, POLDIP3, FIP1L1, RPS2, EPRS1, SNRPN, MRPL46, ALKBH5, DAZ4, MRPS33, TNPO3, TRA2A, SNRPG, LIN28B, TUT7, SFPQ, CALR, SAP18, SRP72, FAM120B, SMAD4, PARP4, RNASEL, RPS28, RNGTT, PUS7L, MRPL18, THOC6, TGS1, MRM2, MRPL1, INTS3, ELAVL2, RAVER1, WDR36, ARL6IP4, EIF5, LUC7L3, UPF2, ZCCHC7, ENDOG, RBMY1D, NANOS3, CCNT1, PAIP2, EIF4E1B, NANOS1, RPS21, IARS1, HNRNPM, EXOSC6, U2AF2, TEP1, FTO, IGF2BP1, LARP6, WBP4, KPNB1, MRPL4, TOP1, SUPV3L1, PIWIL3, MARS2, THOC7, DRG2, RPS11, HNRNPK, NUDT16, EIF4ENIF1, SLTM, ZC3H8, YBX2, MRPL17, NUP153, PYM1, DHX33, CAVIN1, DNAAF6, TSEN15, ZCCHC13, METTL25B, CSTF2, EIF3A, RPS23, TRIM56, DROSHA, RPL12, PTCD2, QARS1, PCBP3, POLR2E, GEMIN7, RPL17, AARS1, RNASE10, EIF3L, CLASRP, RBMS1, GEMIN5, AFF4, ENDOV, DDX41, ZCCHC17, PTGES3L-AARSD1, MRPL34, EIF2B2, BAZ2A, MRPL33, RBMS2, TRUB1, RPF2, LSM7, MTERF4, NUFIP2, IARS2, MBNL1, KHNYN, SAMHD1, PPIL3, DHX38, TFAM, DIMT1, METTL2B, MRPL24, NOL8, PA2G4, LUC7L, MRPS18A, PNLDC1, MRPS14, PHRF1, DHX57, CNOT2, DDX47, RBFOX2, TRMT10C, ALKBH1, ADAT3, EED, PPIL4, TARBP1, DDX23, MTIF3, MRPL47, NOVA1, NFX1, TSR1, BCLAF1, MRPL38, SMG8, TARS1, DHX34, JAKMIP1, RPL39, RPS26, PINX1, EEF1G, EIF4E2, ZCCHC8, METTL1, MARS1, MEX3B, TIAL1, PURA, RBM48, AARSD1, SNRPC, RNASEH1, SMAD1, ELAC1, GCFC2, ZNF579, CWC27, FXR2, C1QBP, DHX8, TRMT61B, DDX46, MRTO4, PNO1, RPS15A, MPHOSPH6, CDC5L, RBM14, RPS14, SRSF6, RNASE2, STRBP, TERT, TRMT6, GNL3L, RBPMS, EEF1AKMT2, DHX35, RTCA, MRPL15, EEF1E1, TDRD7, PAN3, SRP54, SRSF12, ERI2, MVP, RBM26, CWC22, PRP4K, BICC1, RPL10, SF3A2, AIMP2, CCDC59, GPATCH8, RPS9, REXO2, NUCLEOLIN, EIF2AK2, HNRNPC, PPAN, BAZ2B, PTRHD1, RO60, DYNLL1, RBM5, MRPL53, C1D, RUVBL2, PPIE, MRPS31, RRP12, NSRP1, BARD1, TENT2, RPS8, MTRF1, DARS2, RPS12, KHDRBS2, TARS2, SYNCRIP, CDK9, THUMPD3, GNL3, IGHMBP2, CCAR1, SMN2, SRBD1, TSLIG3B, MRPS27, RNASE8, XPO5, RPP25, RSL1D1, PTCD3, RPL7L1, MRPL3, IPO9, HNRNPUL2, DDX10, RBM19, AUH, NSUN7, REXO1, CPSF2, TOP3B, PUM3, EXO1, NOL3, STRAP, MEPCE, RPL8, ZC3H12B, TNRC6B, PELO, PABPC1, PRKRA, MRPS17, SRP19, ERI1, WDR12, SARS1, PUS7, DHX32, POP5, EIF2B3, DRG1, HNRNPLL, QRSL1, NOP58, TDRKH, DNTTIP2, RBM7, EIF1AY, DDX39A, EXOSC3, CTIF, NSA2, UPF3B, PRIM1, NSUN4, MRPL12, RRP8, SBDS, POLR2F, INTS10, RBM44, DDX3Y, DAZ3, BRCA1, CANX, TUFM, DDX1, DDX49, AIMP1, PATL1, MRPS15, EIF3CL, MRPL16, FMR1, SMAD5, MECP2, RTF1, MTRFR, DUS2, GATB, INTS12, TSEN2, UTP15, PPARGC1A, PQBP1, PRPF40A, TST, RPS17, EIF3D, TRMT1L, SETD1B, NCBP1, MKRN2, EDC4, MBNL2, IGF2BP2, RPP30, ZNF768, LARP4B, MRPL27, MAK16, SMAD7, MTFMT, EIF2B4, NOP9, AARS2, UTP3, TYW3, NAA38, SNRNP40, MRPL28, TRMT5, TARDBP, ERN1, MTREX, MRPL43, NUFIP1, MTPAP, AZGP1, DAZ1, RPL7, ZFP36, MRPL40, HNRNPCL1, REXO5, SND1, AEN, PTBP3, HNRNPH1, SRSF11, POLR2J, XPOT, BYSL, SF3A3, WDR5, RSL24D1, RBM17, RBMS3, EIF3E, KHDC1, MRPS28, UTP18, ASCC1, RNPC3, UHMK1, GTF3A, EXOSC4, EIF2D, HABP4, MRPS16, DAP3, PTRH1, MEX3D, EIF2A, LARS1, TNRC6A, HARS2, SHQ1, RPL35A, ZC3H11A, ZNF385A, NOP53, NOP56, CNOT7, STN1, PABPN1L, DAZAP1, OAS1, EIF2AK4, RPL18, RBM38, PARN, RBM27, CHERP, RPL24, RPL41, DDX31, TCERG1, CLK1, RBM33, TDRD3, ZNF622, ELAVL3, DHX36, RPP25L, DNAJC17, SLU7, PARS2, MRPL55, HNRNPF, FBL, SRRM2, SNRPF, CCNT2, USP39, DCP2, CELF5, SNU13, FTSJ3, RNPS1, QTRT2, CTU1, SNIP1, RAVER2, PCF11, MRPS5, ISG20, NOC2L, SRSF7, BOP1, RNASET2, GRSF1, HNRNPR, MRPL30, RBM41, TRUB2, DAZL, ASH1L, CPSF7, RBM34, RNASEH2C, URM1, GTPBP10, NPM3, RPL27A, TRMT44, PAIP1, EIF1AD, SNW1, RTL3, YTHDF3, EIF5B, PDCD11, AGO4, RBMX2, RBM22, RBM45, RNASE4, PUS1, CMTR2, RBMXL1, DDX42, RANBP2, SKIC8, EXOSC5, EIF4A3, NUDT16L1, NSUN6, RBM12B, RCL1, CARS1, MRPS7, RIOK2, RBMY1J, DCPS, RANBP6, UPF3A, PARP1, PAN2, EIF3C, U2AF1, APTX, PDCD4, ZNF638, CELF1, RBM20, PHAX, RPS3A, RANBP17, TSNAX, PRPF4, RPL3L, AFF3, EZH2, NOM1, NOP10, LRRFIP1, RPL28, ZC3H14, IFIT2, RBM28, KIN, SUGP2, LSM4, ZRANB2, TRMT61A, R3HDM1, EIF2S1, RPF1, DDX60L, CNOT9, NOP14, POLR2J2, TDRD5, NSUN2, PPP1R8, RPL10L, CALR3, PURG, UTP6, TUT1, SYMPK, SRSF4, HARS1, RAE1, RPUSD3, RRP9, ALYREF, POLR1G, SNRNP70, SAFB, SRPK2, QKI, RBM15, PPIH, USP10, PHF5A, ZMAT3, PNPT1, ADAD1, RPL11, TDRD6, PUS3, CELF6, PUSL1, TDRD9, IPO13, SSB, PATL2, AKAP8, DNMT1, PWP2, AGFG1, HNRNPD, EEF1B2, MRPS9, SF3B3, SRFBP1, MATR3, TRIM71, CDC40, SRP9, EIF2S3B, IREB2, GNL2, NOL9, MRPL22, RPL14, EIF2AK1, MRPL23, XRN2, ERN2, ZCCHC14, FUBP3, RPL4, RPS20, EEF1A1, RRS1, DNAAF2, RPL23, RIGI, TYW1, SNRPE, RPS13, FASTKD3, CPEB3, PUM2, IMP4, FASTK, IFIH1, NMD3, SCAF8, MRPL13, OASL, ILF2, RPUSD1, HNRNPA3, CNOT6L, HEXIM1, R3HDM2, NXT2, RPS16, CWF19L1, MRPL9, SNRPA1, TSLIG3C, THOC2, SPOUT1, MSI2, ZCCHC9, ESRP1, LARP1B, CD2BP2, RBMY1B, PRPF38A, ZC3H6, MRPS23, ZCCHC24, MCTS1, RPL37, RNASE3, LSM11, SSU72, ZFR, SF3B1, HNRNPA1, RNASE6, USB1, PRPF31, LSM1, CMSS1, RPL19, DCP1B, SNRPD2, NSUN5, TRMT1, NCBP2, APOBEC3F, SRSF3, SETX, METTL5, RTCB, SYF2, TRPT1, POP7, EIF4E, FCF1, RPS7, CAPRIN2, POLR2B, RIOK1, LARP7, MRPS6, NOC3L, CPEB4, PRKDC, RNH1, RPL27, HELZ, DUS3L, NOP2, NONO, SMNDC1, SRP14, MKRN1, ANGEL2, NOL6, DIS3L2, RPL29, SRPRA, ZMAT2, CHTOP, APOBEC3H, MRPS11, LSG1, DHX29, NCBP3, EIF3H, ZC3H15, THUMPD2, CLK4, MAZ, TYW2, XPO7, DND1, RPS19BP1, N4BP1, RPL38, ACO1, PAPOLB, TIA1, MAGOHB, PSMA1, API5, POLR2K, EXOG, DHX30, MRPL54, MPHOSPH10, ISG20L2, RNF113A, HENMT1, EARS2, MRPL11, RRP7A, CPSF4, SMAD3, KHDRBS3, SNUPN, NXF3, ZNHIT6, SWT1, CEBPZ, CNOT10, RPL5, RBBP6, RRP36, INTS6L, EIF2B1, STAU1, RPL26, NUP42, RPL13, DDX27, ANG, HNRNPL, EIF2AK3, WRAP53, GUF1, INTS5, U2AF1L4, BCDIN3D, AGO1, HEATR1, MTHFSD, EIF4A2, TRMT10A, IPO11, HTATSF1, PDCD7, FARSA, PSMA6, THOC5, METTL14, TTF2, EXOSC7, EIF1AX, LRRC47, RBM47, IPO8, RPL31, RBM4, RPS19, SMG6, LAS1L, MOV10L1, TOE1, RNF17, CAPRIN1, RPL21, NARS1, NOLC1, RPL26L1, DDX17, ZFR2, RNMT, DHX40, IPO4, NOA1, EIF2S2, CNBP, DHX37, PRPF19, CDK5RAP1, RBM10, CACTIN, ATXN1L, TRIM21, TRMT13, EIF4G1, DCAF13, TRMT10B, RPL22L1, SRRT, LARS2, YARS2, IFIT5, PAIP2B, MRPL39, LIN28A, PUS10, MTIF2, GFM1, MRPL2, EIF6, EIF4E3, UTP20, YBX1, YTHDC2, ESRP2, MAEL, RPP40, RPL37A, ZC3HAV1L, ADAT2, ADAT1, SNRNP35, TIPARP, ZRSR2, IFIT1, ISY1, WARS2, TRMT112, POLR2G, DDX60, R3HCC1L, PRPF18, LONP1, UBAP2, CSDC2, CNOT4, DARS1, CMTR1, IFIT1B, MRPS24, RSRC1, SPEN, CNOT6, PPWD1, POLR2D, NUDT21, FYTTD1, HNRNPU, SF3B2, HNRNPH3, IFIT3, RRBP1, LRPPRC, RALYL, EXOSC9, GATC, XRCC6, RBM25, ENDOU, RPL36AL, MRPL44, RPL15, REXO4, RPS5, EEF1A2, TRMT2A, SNRNP200, MRPL10, PRDX1, UTP14A, ZNF346, AGO3, TSLIG3A, ZC3H13, YTHDF1, CELF3, PLRG1, NOL7, NANOS2, YRDC, SNRPB, EEF1D, TNPO2, POLRMT, SRA1, SMG9, DDX53, RPL13A, RPL23A, TLR7, SETD7, PIN4, SETD1A, SAMD4A, SNRPD3, RPL10A
